Gene lists read by software from the paper's tables and supplementary files (Rummagene). Names were converted to human gene symbols, whatever the organism studied; row order is not kept.

Genes (20): IL1B CDKN2A IGF1 FCGR3B CD44 CALML5 CD8A SPI1 NRAS ESR1 TGFB1 CXCL12 CXCL10 THBS1 PXDN HSPA8 CD4 KDR MDM2 CD34
Column: sj-pdf-1-bbi-10.1177_11779322261489962.pdf-13-Gene

Paper: PMC13570024
